Paper: PMC11513202
Source: Rummagene, which extracts columns of genes from supplementary tables. Genes are given as human symbols even where the study used another organism, and not in the table's order.

Column: CTM2-14-e70066.nxml-TABLE_1-Gene_name
Genes (25): ACP1, ADRA1A, APC, ASS1, BMP4, CCT3, CDH1, CDKN2A, CLEC11A, CXCL2, DEUP1, FES, FTCD, GSTP1, HOXA1, KLHL35, PAX5, PAX6, PENK, SPDYA, TERT, TP73, TSPYL5, VIPR1, ZNF382

Column: CTM2-14-e70066.nxml-TABLE_2-Gene_name
Genes (14): AURKA, CCDC50, CDCA5, FOS, FOXK1, GPD1L, HELLS, ITPR3, NLRP2, NLRP3, NLRP7, RPS2, TONSL, ZCCHC13

Column: CTM2-14-e70066.nxml-TABLE_3-Gene_name
Genes (12): CCND2, FBXO43, GPBAR1, KLRK1, MT1G, MT1M, RASSF1, SEPTIN9, SGIP1, SLC22A1, STAP1, VPS53
